Paper: PMC12646848
Source: Rummagene, which extracts columns of genes from supplementary tables. Genes are given as human symbols even where the study used another organism, and not in the table's order.

Column: skaf352_supplementary_data.xlsx-Primer_information-Table_1_Primer_information
Genes (7): ACTR2, ARHGAP35, GAPDH, ITGB7, MMP9, PDGFD, SLC38A2

Column: skaf352_supplementary_data.xlsx-Differential_genes_and_annotati-Unnamed_1
Genes (444): ABCA1, ACBD5, ACTR2, ADAM10, ADAR, ADCK5, ADRB2, AGBL2, AGER, AHCYL2, AHR, AKAP13, AMER1, AMMECR1L, ANKFY1, ANKMY2, ANKRD24, ANKRD50, ANLN, ANO6, ANO9, ANTKMT, API5, ARHGAP21, ARHGAP35, ARHGEF19, ARID5B, ARMC1, ARMCX2, ARMH1, ARRDC4, ASAP1, ASH1L, ASIC1, ATF3, ATP2A1, ATP6V1A, ATRX, ATXN7L3B, B3GNT2, B4GALT5, BACH1, BAZ2A, BCL9, BICD2, BICRAL, BLTP3A, BMI1, BRPF3, BTBD3, CALU, CAMK1G, CASC3, CATSPER3, CAV2, CCDC24, CCER2, CDC42BPA, CDHR5, CDK3, CDON, CDR2, CDS1, CDS2, CEMIP2, CENPI, CFP, CHTF8, CLASP1, CLCN2, CLCNKA, CLDN12, CMTM6, CMTR2, CNEP1R1, CNOT12, COL11A2, COL16A1, CPEB2, CPNE3, CRISPLD2, CRTAC1, CRYGS, CTDSP2, CTTNBP2NL, CUL4B, CYP1A1, CYTH4, DCP1A, DCST2, DCTN4, DDX18, DDX51, DENND5B, DENND6A, DGKQ, DHX40, DIP2B, DNAAF4, DNAJC16, DNASE1, DNMBP, DPM3, DPYD, DSC2, DSE, DTX3L, DUSP19, E2F3, E2F7, E4F1, EBI3, ECM2, EDEM1, EFNB2, EHD4, EIF4EBP2, EPM2AIP1, ERCC4, ERN1, ETV4, EXOC6B, EYA3, FAABTP, FAM114A1, FAM120A, FAM20B, FAM234B, FAM53C, FAM76A, FAM91A1, FBXO21, FBXO30, FBXW9, FEZ2, FGFBP1, FNBP1L, FNIP1, FOXJ2, FOXJ3, FOXN2, FRMD6, FYCO1, G3BP2, GABPB2, GAS2L1, GBE1, GCC1, GJC1, GLCCI1, GLCE, GMFB, GNAI1, GNAQ, GNG12, GNS, GPAM, GPR107, GPX8, HABP4, HAGHL, HDAC10, HECTD4, HERC5, HIP1, HIPK1, HIVEP2, HJURP, HLF, HLTF, HMGXB4, HYCC2, HYI, IDS, IFIT2, IFT56, IL13RA1, IL15RA, IPMK, IRGQ, ITGB7, ITPR1, ITSN1, KANK1, KAT6B, KAT7, KCTD9, KDM5A, KIF13B, KIF1B, KIF3B, KIFC2, KLF6, KLHL20, KLK8, KMT2A, KRAS, KRT3, KRT35, LAG3, LBR, LDHD, LEAP2, LGALS4, LIMD1, LIMD2, LIN52, LIN54, LIN7C, LMTK2, LRATD2, LUZP1, LYPD2, LYSMD3, LZTS1, MAP2K4, MARF1, MAST4, MATK, MBOAT1, MBTD1, MEF2A, MFSD11, MIA, MICAL2, MMP9, MNMIP1, MOB1A, MOSPD1, MROH6, MRTFB, MSMP, MTM1, MTMR1, MTMR10, MTMR12, NCKAP1, NCOA1, NCOA3, NEK1, NEK7, NEURL2, NFIA, NHLRC3, NIBAN1, NIPAL3, NOL9, NOTCH2, NOXO1, NR1D2, NUDT16, OAT, OLFML2A, OPHN1, OVGP1, OXSR1, PAN3, PANX1, PAPLN, PCED1A, PCSK4, PCYT1A, PDGFD, PDPK1, PDZK1IP1, PFKFB3, PHACTR4, PHF2, PHTF2, PKMYT1, PLA2G4D, PLAGL2, PLB1, PLD4, PLEKHB2, POLD4, PPP1R14D, PPP1R2, PPP2R1B, PPP2R2C, PPTC7, PRAM1, PREB, PRKAR2A, PROSER1, PTBP2, PTCH1, PTGER4, PTGFRN, PTPRCAP, PUM1, PUM2, PUSL1, PYCR1, RAB23, RAB27A, RAB31, RAB5B, RABGAP1L, RAD54L2, RAP1A, RASSF3, RASSF4, RB1, RBL2, RBSN, RCAN1, RECQL4, RFWD3, RHBDD3, RHBG, RHOBTB1, RHOBTB3, RIGI, RNASEL, RNF141, RNF144B, RNF38, RPS6KA6, SAMTOR, SASH1, SBF2, SCD, SCTR, SEC23A, SECISBP2L, SEL1L, SEMA5A, SENP5, SERINC5, SETBP1, SETD7, SGPL1, SH3D19, SH3PXD2A, SHROOM4, SIGIRR, SIK2, SLC12A6, SLC17A9, SLC23A2, SLC25A36, SLC25A51, SLC27A3, SLC31A1, SLC35A5, SLC35E1, SLC36A1, SLC37A1, SLC38A2, SLC39A5, SLC3A1, SLC41A1, SLC44A1, SLC46A3, SLC47A1, SLC9A6, SLMAP, SMARCC1, SMC2, SOCS7, SOX5, SPATA13, SPATA2L, SPEF1, SPIN1, SPOPL, SRM, STAG2, STAU2, STK4, STRN3, SUFU, SUZ12, TANC2, TBC1D2B, TBX6, TCAF1, TCAP, TCF7L2, TCP11L2, TCTN2, TET2, THBS1, THPO, TLE2, TMEFF1, TMEM145, TMEM240, TMEM263, TMEM86B, TMX3, TNFRSF25, TNFRSF4, TNFSF10, TNKS2, TNNT3, TNRC6A, TNRC6C, TOB2, TOR1AIP1, TP53INP1, TP63, TRAPPC6A, TRIM2, TRIM23, TRIM56, TRPM6, TSC1, TSSC4, TTL, TVP23A, TWSG1, TXNRD1, UBE2G1, UBE2H, UBL3, UBXN2B, UBXN7, UFSP1, UNC119B, UST, VAX2, VPS53, WDR48, WDR90, WFIKKN1, WIPF2, WWC3, ZBTB26, ZBTB38, ZC2HC1A, ZFP3, ZHX1, ZKSCAN1, ZMIZ1, ZNF280C, ZNF280D, ZNF296, ZNF333, ZNF436, ZNF445, ZNF609, ZZEF1

Column: skaf352_supplementary_data.xlsx-WGCNA_module_brown_gene-Unnamed_1
Genes (1784): AARS1, ABCF1, ABCG1, ABHD1, ABHD11, ABHD14B, ABHD8, ABITRAM, ABRAXAS2, ABT1, ABTB3, ACAD10, ACADL, ACBD3, ACHE, ACOT8, ACOX2, ACOX3, ACSL4, ACTR10, ACTR2, ACTR8, ACVR1, ADAM9, ADM5, ADNP, ADNP2, ADRB2, AFDN, AFF1, AGER, AHCYL1, AHNAK, AHR, AIDA, AKAP10, AKAP13, AKAP7, AKIRIN2, AKR1A1, AKT2, AKTIP, ALAD, ALDH18A1, ALDH6A1, ALDH7A1, ALDOA, ALG12, ALKBH5, ALS2, AMDHD2, AMER1, AMFR, AMMECR1L, AMOTL1, ANAPC16, ANAPC5, ANAPC7, ANGEL1, ANGEL2, ANGPT2, ANKFY1, ANKIB1, ANKLE2, ANKMY2, ANKRD13C, ANKRD27, ANKRD28, ANKRD29, ANKRD40, ANKRD50, ANKRD6, ANO6, ANO9, ANTKMT, AP1AR, AP2M1, AP4E1, APBB2, APC, APEH, APEX1, API5, APLP2, APOM, AQP5, AQR, ARCN1, AREL1, ARFGAP3, ARHGAP19, ARHGAP26, ARHGAP31, ARHGAP35, ARHGAP42, ARHGEF12, ARHGEF3, ARHGEF37, ARID1B, ARID2, ARID4B, ARIH1, ARL10, ARL13B, ARL15, ARL4D, ARL6IP5, ARMC1, ARMC8, ARMCX3, ARMH3, ARNT, ARPC2, ARRDC3, ARSB, ASAP1, ASB13, ASB3, ASCC1, ASH1L, ASH2L, ATE1, ATG10, ATG13, ATG16L1, ATG2B, ATG4A, ATIC, ATL2, ATP11A, ATP2A2, ATP2C1, ATP5IF1, ATP5PD, ATP5PF, ATP6V1B2, ATP6V1C1, ATP8B2, ATPSCKMT, ATRN, ATRX, ATXN10, ATXN1L, ATXN7L3B, AURKA, AURKAIP1, AXIN2, AZIN1, B3GALNT2, B3GNT2, B4GALNT4, B4GALT5, BABAM2, BACE1, BACH1, BAX, BAZ1B, BAZ2A, BAZ2B, BBS10, BBS9, BBX, BCAS3, BCL2L1, BCL2L15, BCLAF1, BCLAF3, BDP1, BECN1, BFAR, BICD2, BICRAL, BLOC1S3, BLTP2, BLTP3A, BLVRB, BLZF1, BMF, BMI1, BMS1, BNIP3L, BOD1L1, BPGM, BPTF, BRD10, BRPF3, BSCL2, BSDC1, BTBD10, BTBD7, BTD, BTG3, BTRC, C1D, C2CD3, CAAP1, CAB39, CAB39L, CACUL1, CALM2, CALU, CAMK1G, CAMK2D, CAMKK1, CAMKMT, CAMLG, CAMSAP2, CAP1, CAPZA2, CARF, CARHSP1, CARM1, CASD1, CASK, CASP8, CAST, CASZ1, CATSPER2, CATSPER3, CATSPER4, CAV2, CBFA2T2, CBX1, CBX5, CBX7, CCDC163, CCDC32, CCDC43, CCDC66, CCDC93, CCER2, CCNDBP1, CCNG1, CCNJ, CCNQ, CCNY, CCP110, CCT4, CD200, CD320, CD59, CD83, CD99L2, CDC37L1, CDC40, CDC42SE2, CDC7, CDC73, CDCA7, CDH13, CDIN1, CDK17, CDK4, CDK5, CDKAL1, CDS2, CDV3, CEBPZ, CENPC, CENPQ, CEP120, CEP43, CEP57L1, CEP68, CEP85, CERS3, CES2, CFAP141, CFAP20, CFAP276, CFAP97, CGRRF1, CHAC2, CHAMP1, CHCHD7, CHD1, CHD2, CHD6, CHKA, CHKB, CHTOP, CHUK, CIDEB, CILK1, CKAP5, CLASP1, CLASP2, CLCC1, CLCN6, CLCNKA, CLDN15, CLIC4, CLIP1, CLPX, CMC4, CMKLR2, CMTR1, CNEP1R1, CNN3, CNNM2, CNOT10, CNOT2, CNOT4, CNOT7, CNOT8, CNPPD1, CNPY2, CNST, CNTRL, COG3, COG5, COL4A6, COMMD4, COPA, COPB2, COPG2, COPS2, COQ3, CPEB4, CPSF3, CRADD, CRBN, CREBRF, CRK, CRLF3, CRPPA, CRTAP, CRTC3, CRYBG3, CS, CSDE1, CSGALNACT2, CSNK1D, CSNK2A2, CSRNP2, CSTF1, CTBP2, CTCF, CTDSP2, CTDSPL2, CTSB, CTSK, CTTNBP2NL, CUL1, CUL2, CUL3, CUL4B, CUL5, CUTA, CUTC, CWC22, CWF19L2, CXCL10, CXXC4, CYBB, CYFIP1, CYREN, CYRIB, CYTH1, DCAF6, DCAF7, DCAF8, DCLRE1A, DCP1A, DCTN4, DCTN5, DCTN6, DCUN1D1, DCUN1D3, DDB1, DDHD2, DDX1, DDX10, DDX17, DDX18, DDX24, DDX31, DDX3X, DDX46, DDX47, DDX50, DDX6, DENND3, DENND6A, DHDDS, DHPS, DHRS3, DHRS7B, DHX29, DHX35, DHX36, DHX40, DHX57, DHX8, DIP2A, DIS3L, DKKL1, DLG1, DMTF1, DMXL1, DNAAF10, DNAJB12, DNAJC10, DNAJC13, DNAJC14, DNAJC16, DNASE1, DNTTIP2, DOP1A, DPM2, DPYD, DQX1, DSE, DSTYK, DUSP18, DUSP19, DUT, DXO, DYM, DYNC1H1, DYNC1I2, DYNC1LI2, DYNLL2, DYRK1A, E2F6, EAPP, EARS2, ECD, ECHDC3, ECI1, ECM1, ECPAS, EDEM1, EDN1, EDRF1, EEF1AKMT1, EEF1AKMT2, EEF1D, EEF2, EEIG1, EFCAB7, EFNA4, EFNB2, EFR3A, EGFR, EGLN1, EGLN3, EHBP1, EHD4, EI24, EIF2AK3, EIF3A, EIF3J, EIF3K, EIF4A2, EIF4B, EIF4EBP2, EIF4G2, EIF4H, EIF5B, ELF2, ELK3, ELL2, ELMO3, ELOA, ELOB, ELP3, EMC6, EMSY, ENDOG, ENPP4, EOGT, EP300, EP400, EPC1, EPC2, EPG5, EPHX3, EPM2AIP1, ERAP1, ERBIN, ERC1, ERCC3, ERCC4, ERCC6L2, ERI1, ERP29, ESYT2, ETFB, ETHE1, ETS1, ETV6, EXD2, EXOC5, EXOC6B, EXOSC2, EXOSC3, EXTL3, EYA3, EZH1, F8, FAH, FAM114A2, FAM120A, FAM13B, FAM162A, FAM168B, FAM171A1, FAM20B, FAM217B, FAM222B, FAM229A, FAM76A, FAM76B, FAM8A1, FAN1, FAT1, FBH1, FBP2, FBXL3, FBXO11, FBXO21, FBXO25, FBXO28, FBXO3, FBXO30, FBXO31, FBXO38, FBXO7, FBXO8, FBXO9, FBXW7, FCER1G, FCHSD2, FDX2, FEM1C, FEZ2, FGD1, FGD6, FGF2, FGFBP1, FHIP2A, FIG4, FITM1, FKBP11, FKBP1A, FKBP2, FLNB, FLT1, FMO4, FMR1, FNIP1, FOXJ2, FOXJ3, FOXN2, FOXO3, FOXP1, FRMD6, FRYL, FUT8, FXN, FYCO1, FYTTD1, FZD4, G3BP2, G6PC3, GAB1, GAB2, GABARAP, GABPA, GABPB2, GAL, GAPVD1, GARRE1, GCC1, GDE1, GEMIN5, GFM2, GGA2, GGPS1, GIGYF2, GIN1, GINM1, GLA, GLCCI1, GLCE, GLUD1, GMPPB, GMPS, GNA11, GNA13, GNAQ, GNB1, GNE, GNL3, GNPAT, GOLGA1, GOLGA3, GOLGA4, GOLGA5, GOLGB1, GOLIM4, GORAB, GORASP2, GOSR2, GPAT3, GPATCH1, GPATCH2, GPN1, GPR107, GPR155, GRAMD2B, GRB2, GRINA, GRK5, GRK6, GSG1, GSKIP, GTF2B, GTF2E1, GTF3C3, GTF3C4, GTPBP1, GTPBP2, GUCA2A, HABP4, HACE1, HACL1, HARBI1, HAUS2, HAUS3, HBP1, HBS1L, HCST, HDAC3, HDHD2, HEATR5A, HECTD1, HERC1, HERC2, HERC3, HERC4, HERPUD2, HIBADH, HIF1AN, HINT2, HIPK1, HIPK3, HIVEP2, HLTF, HMG20A, HMGXB4, HNMT, HNRNPDL, HNRNPH2, HNRNPH3, HNRNPK, HNRNPLL, HNRNPR, HNRNPU, HNRNPUL2, HOMEZ, HOOK2, HP1BP3, HPCAL4, HSD17B2, HSD17B8, HSF2, HTATSF1, HTD2, HUWE1, HYI, IAH1, ICA1, ICE2, IFIT2, IFT52, IFT54, IGF1R, IGF2R, IGFBP3, IGSF3, IKZF5, IL4R, ILF3, IMMP1L, ING2, ING3, INIP, INO80, INPP5F, INSR, INTS10, INTS14, INTS7, INTS8, IP6K1, IPO11, IPO5, IPO7, IPO8, IRF2, ITPKB, ITPRID2, ITSN1, IWS1, JAK1, JAK2, JKAMP, JMJD1C, JOSD1, JRKL, KALRN, KANK1, KAT6A, KAT6B, KAT7, KATNA1, KBTBD2, KCMF1, KCTD14, KCTD18, KCTD2, KCTD20, KCTD9, KDM1A, KDM2A, KDM3B, KDM4C, KDM5A, KDSR, KHK, KIAA0232, KIAA0753, KIDINS220, KIF16B, KIF1B, KIF3B, KIF5B, KIFBP, KIN, KLHL24, KLHL7, KMT2C, KMT2E, KPNA1, KPNA3, KPNA4, KPNA6, KPNB1, KRIT1, KRT10, KRT17, KRTCAP2, KRTCAP3, L3HYPDH, L3MBTL2, L3MBTL3, LAMTOR2, LATS2, LBH, LBR, LCAT, LCLAT1, LCTL, LDHB, LDLR, LEAP2, LEMD3, LETM2, LETMD1, LGALS4, LGMN, LHB, LIMD1, LIN7C, LIPT1, LNPK, LONRF1, LPIN1, LRCH3, LRIF1, LRP12, LRRC40, LRRC57, LRRC8A, LRRFIP1, LRRFIP2, LSM14A, LSM7, LSM8, LTBP1, LTN1, LTO1, LUZP1, LYN, LYRM1, LYSMD3, LYST, MAD2L2, MALT1, MAN2A1, MAN2A2, MAP2K3, MAP3K20, MAP3K3, MAP3K8, MAP4K1, MAP4K3, MAPDA, MAPK14, MAPK1IP1L, MAPK9, MAPKAP1, MAPRE1, MARCHF5, MARF1, MARK3, MAST4, MATR3, MBD4, MBD5, MBTPS1, MBTPS2, MCAT, MCM9, MED1, MED13L, MED14, MED23, MEF2A, MET, METAP2, METTL14, METTL16, METTL26, METTL27, MFAP1, MFAP3, MFF, MFN2, MFSD8, MGAT2, MGAT4A, MGST3, MIA, MIA3, MIB1, MICAL2, MICOS13, MID1, MID1IP1, MINDY3, MKLN1, MMAB, MORF4L1, MOSPD1, MPG, MPHOSPH9, MPND, MPST, MRE11, MRI1, MRPL2, MRPL24, MRPL27, MRPL32, MRPL49, MRPL55, MRPL57, MRPS16, MRPS23, MRPS25, MRPS26, MSH2, MSH3, MSL1, MSL2, MSL3, MT-ATP6, MT-CO1, MT-CO2, MT-CYB, MTCH1, MTF1, MTHFR, MTHFS, MTIF3, MTMR1, MTMR10, MTMR12, MTMR2, MTMR3, MTOR, MTREX, MTUS1, MXI1, MYEF2, MYO1C, MYZAP, N4BP1, N4BP2L1, N4BP2L2, NAA16, NAA25, NAA35, NAA40, NAB2, NADK2, NAE1, NAGA, NAMPT, NAPB, NARS2, NASP, NBAS, NBR1, NCBP1, NCK1, NCKAP1, NCOA1, NCOA2, NCOA3, NCOA4, NCOA6, NDEL1, NDRG3, NDUFA11, NDUFA12, NDUFAF3, NDUFB10, NDUFB7, NDUFB9, NDUFS5, NEDD1, NEK4, NEK6, NEK7, NEMF, NEO1, NFIA, NFIX, NFKB1, NFYB, NIBAN1, NIPBL, NKAPD1, NKIRAS2, NKTR, NME7, NMT2, NNAT, NNT, NOC3L, NOL10, NOP56, NOTCH2, NPFF, NPHP3, NPLOC4, NPTN, NPY4R2, NR1D2, NR3C1, NRDC, NRP1, NSD1, NSL1, NSMAF, NSMCE4A, NSUN5, NT5C, NT5C2, NUB1, NUDCD3, NUP133, NUP42, NUP54, NUP98, NVL, OBI1, OCIAD2, OCRL, ODF2, OFD1, OGA, ORC4, ORC5, ORMDL3, OSBPL11, OSBPL2, OSBPL5, OSBPL9, OTUB1, OTUD7B, OXSR1, P4HA1, PABPC1, PABPC4, PAFAH1B2, PAIP1, PAIP2, PAIP2B, PALB2, PAN3, PAPOLG, PARN, PARP4, PBLD, PCBD2, PCBP1, PCED1A, PCK2, PCM1, PCMT1, PCMTD1, PCMTD2, PCYOX1L, PCYT1A, PDE7A, PDGFD, PDP1, PDPK1, PDRG1, PDS5B, PDSS2, PDZD2, PDZK1IP1, PEBP1, PEBP4, PELI1, PEX11G, PFDN6, PFKFB2, PFKFB3, PGLS, PGRMC2, PHAX, PHB2, PHF2, PHF20, PHF20L1, PHF8, PHKA1, PHKA2, PHKB, PHTF2, PI3, PI4K2A, PI4KB, PIAS1, PIAS2, PICALM, PIERCE1, PIGO, PIK3C2A, PIK3C3, PIM1, PIN4, PIP4K2B, PIP5K1A, PJA2, PKP4, PLA2G12A, PLAA, PLAGL1, PLD1, PLEKHA3, PLEKHA5, PLEKHB2, PLPBP, PLPP1, PLTP, PMS1, PMS2, PNKD, PNRC1, POFUT4, POGK, POGLUT2, POGZ, POLA1, POLD4, POLDIP3, POLE3, POLK, POLR1A, POLR1B, POLR1E, POLR2B, POLR2H, POLR2J, POLR3B, POLR3F, PON3, POT1, PPARA, PPFIBP1, PPHLN1, PPIB, PPIE, PPIL4, PPIP5K1, PPM1A, PPM1B, PPP1CC, PPP1R14B, PPP1R18, PPP1R2, PPP1R21, PPP2R1B, PPP2R5A, PPP2R5C, PPP3CA, PPP3CB, PPP6R3, PPT2, PPTC7, PREB, PREP, PREPL, PRIMPOL, PRKAB1, PRKAG1, PRKAG2, PRKAR2A, PRKCA, PRKD3, PRMT9, PRNP, PRP4K, PRPF18, PRPF3, PRPF4, PRPF8, PRRC2B, PRRC2C, PSD3, PSIP1, PSKH1, PSMB10, PSMB2, PSMB3, PSMC2, PSMD1, PSMD6, PSMD7, PSMG3, PTGER4, PTK2, PTPN11, PTPN12, PTPN14, PUM1, PUM2, PURA, PURG, PWP1, PXK, PYROXD1, QTRT2, R3HCC1L, RAB18, RAB23, RAB27A, RAB2B, RAB31, RAB3GAP1, RAB4A, RAB5B, RAB5C, RAB5IF, RAB7B, RABAC1, RABEP1, RABGAP1, RABGEF1, RABL3, RAD1, RAD18, RAD51B, RAD51C, RAD54B, RAD54L2, RALY, RANBP17, RANBP2, RANBP9, RAP1B, RAPGEF2, RARB, RASA1, RASAL2, RASSF3, RASSF4, RB1, RB1CC1, RBBP5, RBFOX2, RBL2, RBM26, RBM41, RBM48, RBMS1, RBMX, RBPJ, RBSN, RBX1, RCBTB2, RCN2, REEP3, REM2, RENBP, RETREG3, REV3L, RFC1, RFC2, RFWD3, RFX5, RGMB, RHEB, RHOA, RHOBTB3, RHOF, RHOT1, RIC8B, RIN3, RIOK1, RIPK3, RIT1, RLF, RMDN2, RMND5A, RNASEL, RND3, RNF10, RNF111, RNF115, RNF14, RNF141, RNF146, RNF168, RNF185, RNF19A, RNF20, RNF213, RNF31, RNF41, RNF7, RNMT, RNPC3, RNPS1, RO60, ROBO2, ROCK1, ROCK2, ROMO1, RP9, RPA1, RPA2, RPAP2, RPAP3, RPGRIP1L, RPL21, RPL26L1, RPL34, RPL35, RPL36AL, RPP21, RPRD1A, RPRD2, RPS2, RPS6KA1, RPS6KA5, RPS6KA6, RPS7, RPS8, RRAGA, RRAGB, RRAGC, RRAGD, RRAS2, RRM1, RRN3, RRP15, RRP8, RSBN1, RSF1, RTCB, RTF1, RUFY1, RUFY2, RWDD2B, SAMHD1, SAMTOR, SAP18, SAR1A, SART3, SBDS, SCAF8, SCAMP1, SCAPER, SCARB2, SCCPDH, SCD, SCRN3, SCYL3, SEC14L1, SEC22B, SEC22C, SEC23A, SEC23IP, SEC24B, SEC31A, SEC62, SEC63, SECISBP2L, SEL1L, SELENOP, SENP1, SENP2, SENP5, SEPHS1, SEPTIN11, SEPTIN7, SEPTIN8, SERINC1, SERINC3, SERTAD4, SESN1, SETBP1, SETD5, SETD7, SF3A3, SFT2D2, SH3PXD2A, SHQ1, SIK2, SIN3A, SIN3B, SIRT3, SIVA1, SKIC8, SLAIN2, SLC12A6, SLC23A2, SLC25A12, SLC25A16, SLC25A26, SLC25A32, SLC25A34, SLC25A51, SLC26A11, SLC35A5, SLC36A1, SLC36A4, SLC37A1, SLC38A1, SLC38A2, SLC39A10, SLC3A1, SLC41A1, SLC47A1, SLC49A4, SLC4A7, SLC50A1, SLC67A1, SLC71A1, SLC7A6, SLC7A6OS, SLC9A9, SLU7, SMAD2, SMAD3, SMAD4, SMAD5, SMARCA5, SMARCAL1, SMARCD1, SMC1A, SMC3, SMC5, SMC6, SMG7, SMG8, SMIM14, SMIM30, SMPD1, SMU1, SMURF2, SNAP47, SNAPIN, SNRNP200, SNRNP25, SNRNP40, SNRNP48, SNRPD2, SNRPF, SNRPG, SNRPN, SNW1, SNX1, SNX11, SNX14, SNX17, SNX2, SNX25, SNX27, SNX4, SNX7, SOCS2, SOCS5, SOCS7, SON, SP3, SPAG1, SPAG8, SPART, SPATS2, SPEF1, SPEN, SPG21, SPIDR, SPIN1, SPOP, SPOPL, SPRTN, SPTAN1, SPTBN1, SQSTM1, SRP54, SRP68, SRP72, SRPK2, SRPRA, SRSF7, SSBP2, SSH1, ST3GAL2, ST7, ST7L, STAG1, STAG2, STAMBP, STAT6, STAU1, STAU2, STIM2, STK3, STK38, STN1, STOM, STRADB, STRBP, STRN3, STX11, STX16, STX5, STX7, SUCO, SUGP2, SUMO1, SUMO3, SUPT16H, SUPT20H, SUPT6H, SUPT7L, SYNJ1, SYNRG, SYTL4, TAB2, TACC2, TAF2, TAF4B, TAF9, TAF9B, TANK, TAOK3, TAX1BP1, TBC1D15, TBC1D20, TBC1D23, TBC1D2B, TBCCD1, TBCK, TBK1, TCAF1, TCEAL1, TCERG1, TCF12, TCF3, TCF7L2, TCP11L1, TCP11L2, TDRD7, TECR, TERF2IP, TET2, TEX9, TFB1M, TFCP2, TFDP2, TGFBR1, TGFBR2, TGFBRAP1, THAP12, THAP2, THBD, THBS1, THOC5, THPO, THRAP3, THRB, THUMPD1, THUMPD2, THUMPD3, TIA1, TIFA, TIMM10, TIMM17A, TIMM8B, TIPARP, TJP1, TLK2, TLN2, TLR6, TM2D2, TMA16, TMCC1, TMED1, TMED4, TMED7, TMEM107, TMEM120A, TMEM120B, TMEM123, TMEM131, TMEM140, TMEM147, TMEM167B, TMEM208, TMEM223, TMEM230, TMEM242, TMEM256, TMEM268, TMEM50A, TMF1, TMOD4, TNFRSF13B, TNFRSF25, TNFRSF4, TNFSF10, TNKS, TNKS2, TNNI2, TNNT3, TNRC6A, TNRC6C, TOB1, TOP2B, TOR1AIP1, TOX4, TP53BP2, TP53INP1, TP53INP2, TPCN2, TPGS2, TPR, TPST1, TRAF6, TRAK2, TRAPPC11, TRAPPC13, TRAPPC6B, TRAPPC8, TRDMT1, TRIM2, TRIM23, TRIM32, TRIM37, TRIM56, TRIP12, TRIP4, TRMT13, TRMT5, TRPS1, TSC1, TSC22D2, TSEN34, TSFM, TSLIG1, TSLIG3A, TSN, TSR1, TST, TTC17, TTC23, TTC3, TTC33, TTC4, TTF1, TTI1, TTL, TTLL5, TTPAL, TUBB, TUBE1, TUFM, TUT4, TUT7, TWSG1, TXLNG, TXNDC15, TXNRD1, TYROBP, UAP1, UBA52, UBE2B, UBE2D1, UBE2D2, UBE2G1, UBE2H, UBE2R2, UBE2T, UBE4B, UBFD1, UBL3, UBN1, UBP1, UBQLN2, UBR2, UBR3, UBR7, UBTD2, UBXN2B, UCHL5, UFL1, UHRF2, ULK4, UMAD1, UNG, UPF2, URI1, UROS, USB1, USP1, USP14, USP27X, USP28, USP32, USP34, USP46, USP47, USP48, USP49, USP7, USP8, USP9X, USPL1, UTRN, UVRAG, VAMP1, VASP, VCPIP1, VIRMA, VMAC, VPS13B, VPS18, VPS33A, VPS35L, VPS37A, VPS39, VPS41, VPS45, VPS4B, VPS50, VPS72, VPS8, VTA1, WAC, WASHC2C, WASHC5, WBP1L, WDFY1, WDR1, WDR44, WDR48, WDR59, WDR7, WDR74, WDR82, WDR89, WDTC1, WFIKKN1, WIPF2, WNK1, WRN, WSB1, WWC2, XIAP, XPO5, XPO6, XRCC5, XTBD1, YAP1, YEATS2, YIPF5, YME1L1, YPEL5, YWHAB, ZAR1L, ZBTB1, ZBTB24, ZBTB26, ZBTB35, ZBTB38, ZBTB39, ZBTB40, ZC2HC1A, ZC3H11A, ZC3H13, ZC3H15, ZC3H3, ZC3H7A, ZC3HC1, ZCCHC10, ZCCHC4, ZCCHC8, ZDHHC7, ZDHHC9, ZFAND3, ZFAT, ZFP3, ZFP90, ZFYVE26, ZHX1, ZKSCAN1, ZKSCAN5, ZKSCAN8, ZMIZ1, ZMYM1, ZMYM2, ZMYM3, ZMYND10, ZMYND11, ZMYND8, ZNF143, ZNF181, ZNF184, ZNF2, ZNF200, ZNF215, ZNF280C, ZNF282, ZNF283, ZNF292, ZNF304, ZNF333, ZNF346, ZNF397, ZNF398, ZNF407, ZNF445, ZNF462, ZNF484, ZNF526, ZNF532, ZNF557, ZNF605, ZNF609, ZNF638, ZNF644, ZNF652, ZNF710, ZNF852, ZNF862, ZNFX1, ZNHIT1, ZRANB1, ZRANB3, ZSCAN29, ZW10, ZZEF1

Column: skaf352_supplementary_data.xlsx-WGCNA_module_green_gene-Unnamed_1
Genes (355): A1BG, ABCB6, ACAD8, ACAD9, ACADVL, ACAP1, ACD, ACTMAP, ADAMDEC1, ADCK5, ADRM1, AIMP2, ALG3, ALKBH7, ALS2CL, ANKS3, ANKZF1, APBA3, APOOL, ARAP1, ARL6IP4, ARMC6, ARMH1, ARSA, ASPSCR1, ATP2A1, ATP5MC1, ATRIP, ATXN7L2, AUP1, B3GAT3, B4GALT2, BANF1, BCL7C, BOK, BOP1, BPHL, CA3, CAD, CARMIL2, CARS2, CCDC154, CCDC22, CCDC24, CCDC51, CCDC86, CCHCR1, CD164L2, CDK3, CENATAC, CFAP69, CFP, CIAO2B, CIAO3, CLPP, CNOT12, COG1, COL11A2, COL7A1, COMMD5, COPE, COQ4, CPSF1, CRELD1, CRYGS, CUL9, D2HGDH, DALRD3, DDOST, DDX27, DDX39B, DDX49, DDX51, DDX59, DGAT1, DGKQ, DHODH, DNPEP, DPH7, DRAP1, DTYMK, DUS1L, ECH1, ECSIT, EIF1AD, EIF2B4, EIF3G, EMC8, EML3, ENG, ERAS, ETAA1, EWSR1, EXOSC4, EXOSC5, EXOSC7, FABP5, FAM193B, FANCA, FASTK, FASTKD4, FBXL6, FBXO15, FBXO6, FBXW9, FCSK, FDXR, FGD2, FOXRED1, FUOM, GADD45GIP1, GALE, GATD3, GET4, GFUS, GNPTG, GPR143, GPS2, GSTP1, GTF2IRD1, GTPBP3, GTPBP4, GTPBP6, HACL2, HAGHL, HDAC10, HDDC2, HDDC3, HDHD5, HEMK1, HEXD, HSD17B10, HSPBP1, IDH3G, IFRD2, IKBKE, IL15RA, IMP4, IMPDH2, ING1, INTS1, INTS11, IPO4, ITGB7, JOSD2, KAT8, KCNK7, KCTD13, KLHL17, KRI1, LDHD, LENG9, LIG1, LIMD2, LST1, MAGIX, MAN2C1, MAP3K6, MAPK12, MAPK15, MBD3, MDFI, MEN1, METTL22, MIP, MLST8, MLYCD, MMP9, MNMIP1, MOSPD3, MPP1, MROH1, MRPL20, MRPL38, MRPL46, MRPS18A, MSMP, MTG1, MUS81, MUTYH, MVK, MYBBP1A, MYH7B, NAA10, NAPRT, NCAPH2, NDUFA8, NDUFS7, NDUFS8, NDUFV1, NECAB2, NEIL1, NELFE, NEURL2, NFATC3, NLE1, NOC2L, NOLC1, NOP2, NR2C2AP, NRBP2, NUBP1, NUBP2, NUDC, NUDT1, NUDT18, OGG1, OPLAH, OSBPL8, OXLD1, PAGR1, PCSK4, PCYT2, PELP1, PERM1, PEX16, PFDN2, PHF1, PHKG2, PITPNM1, PLCB2, PLEKHJ1, PLEKHN1, PLXNA3, POLG, POLR1C, POLR1G, PPIH, PPP2R3B, PPP2R3C, PPRC1, PQBP1, PRADC1, PRDX5, PRR14, PSMB5, PUF60, PUS1, PUSL1, QTMAN, QTRT1, RAB2A, RAD23B, RAD52, RANBP1, RASIP1, RBBP8NL, RBM6, RBMX2, RDH13, RGS19, RHBDD3, RING1, RPUSD3, RRP12, RRP7A, RTEL1, RUSF1, RUVBL1, RUVBL2, SAMD11, SCRN2, SDCBP, SERTAD1, SFN, SH3BGRL, SH3BP2, SHARPIN, SIGIRR, SLC27A3, SLC39A5, SLC4A9, SLC52A2, SLC5A10, SMARCB1, SMDT1, SMG9, SMIM12, SNRPA, SNRPB, SNRPC, SPAG7, SPATA2L, SPSB3, SRA1, STAG3, STEEP1, STK11IP, STUB1, SWI5, SYTL1, SZT2, TAFAZZIN, TARBP2, TBL3, TBX6, TCIRG1, TCOF1, THEM6, THOC1, TICAM1, TIMM44, TJP3, TLE2, TMCO4, TMEM11, TMEM145, TMEM165, TMEM187, TMEM86B, TOMM40, TOR1A, TOR2A, TRAF4, TRAF7, TRAP1, TRAPPC6A, TRIM65, TRMT1, TRMT2A, TSEN54, TSLIG3C, TSSC4, TUBGCP6, TXNRD2, TXNRD3, TYW5, UCKL1, UCN2, UFD1, UFSP1, UNC93B1, USP33, VEGFA, VPS28, VPS9D1, WASHC1, WASHC3, WDR13, WDR18, WDR90, WRAP53, YDJC, YIF1A, YIF1B, ZACN, ZBTB48, ZDHHC1, ZFAND2B, ZGPAT, ZMAT5, ZNF18, ZNF205, ZNF692, ZNF768
